Paper: PMC9931196
Gene lists read by software from the paper's tables and supplementary files (Rummagene). Names were converted to human gene symbols, whatever the organism studied; row order is not kept.

Column: Table1.XLSX-Sheet1-node_name
Caption: Click here for additional data file
Genes (65): COL6A2 AGT MAOB COL4A2 RECK PDGFRB SPON1 GPC4 PRNP HEYL MYL9 LAMC3 CRTAP BCL2 LUM CD248 DCN RAB23 LAMA2 COL14A1 MYH11 NID1 MCAM CAV1 COL6A1 HEY1 COL5A1 PPP1R14A CNN1 AOC3 RGS2 AOX1 LMOD1 TPM2 SGCB MAP1B IRAG1 NTN1 WWTR1 SGCE TGFB3 ACTG2 ADAMTS1 PPP1R12B CCN2 OGN FBN1 COL1A2 DAB2 COL3A1 COL5A2 PDGFC COL1A1 PRKG1 P4HA2 SPARC EDNRA GLI3 FN1 ACTA2 CXCL12 ENPP1 VCAN TIMP2 CALD1
